Source: Rummagene, which extracts columns of genes from supplementary tables. Genes are given as human symbols even where the study used another organism, and not in the table's order.

Genes (2334): PFDN5, PSME3, UQCC5, CMPK2, SNRPD1, KANK2, PROZ, SVIL, PDS5A, PHYH, PUM2, WDR18, SRPK2, PI4KA, NOLC1, MTFP1, G6PD, SGTA, SUPT6H, CYCS, DNPH1, TOR1A, VPS16, TEP1, CRIP2, CCS, CALR, GPX1, PANK1, ADAM9, RTN1, CSN3, IDNK, NAA50, CUL2, CD38, SNRPA, ENY2, PEX3, HERC2, EXOC4, PHB2, PSMD2, TRIR, XPO4, TBK1, MMGT1, RBM26, ACYP2, GNAQ, PLVAP, ATP7B, UMPS, SYVN1, RCN1, PSMG1, ARFGEF2, TRIP12, ESYT1, PGGHG, EMC7, BCO2, VAMP7, RMND1, CUTC, RDH11, PPP6R3, REEP3, DKC1, PCNA, LMAN1, SARAF, TMX3, CTSA, COX15, TEFM, SF3B3, PSME1, GMPPA, PEX16, GNPAT, PTPA, TMOD3, TACO1, PSMD4, CSN2, ASPG, SF3A3, UBAP2, COPG1, SPG7, MT-CYB, COPS6, NDRG2, VAPA, FLNA, RCN3, SRRM1, STK16, TTC38, ITIH4, PRPF19, ABCD1, SIL1, KIF15, NUP85, DGUOK, PTH2, TRIM28, BET1L, TIMM29, SFXN5, AP2B1, UBR1, PRDX3, EFHD2, PTBP3, ATP6V1D, RABL3, AGO2, DDX46, ADH1A, UEVLD, FCHO2, STBD1, RBP2, OPA3, APOC3, MIF, GRB2, YAP1, MYH11, HNRNPK, TMX1, RBBP5, ASGR1, RDH16, DMD, ACSS3, DNPEP, ANO10, SSRP1, ABHD4, NRP1, DDC, FMO1, LUZP1, ATOX1, PSMG3, BID, ALG9, SLC33A2, TPMT, PAWR, ABCG2, YIF1B, EPHB4, SULT2A1, ERP29, SMG7, VPS36, PRPF31, POLR2C, FDPS, GGA1, UCK1, WDR11, NAGA, IRGM, AQP1, MCAT, THRSP, PGM2, GPD1L, H2AZ1, NANP, PSME2, SFXN1, ALG11, ADH4, SNX5, SELENOS, PLIN3, PDE2A, MCMBP, ABCF1, PECAM1, INSR, WFS1, ERO1A, ACSS2, DCTN1, NUDC, NAT9, NCK1, PHF5A, DHX30, MYO3B, PARP3, TRMT6, PRORP, LYAR, ARFGEF1, CCNY, CD81, TMED4, DPM1, GRSF1, PUS7, NUP43, STX5, REPS1, PTMS, DPP7, RBBP4, MINK1, GALT, BHMT, STAM2, MRI1, PECR, TAP1, SGPL1, LARP4, RBM3, SMUG1, DDX3Y, GPAT4, PIGO, TSC2, UPB1, NCBP1, LMF2, AADAT, PAIP1, DEGS1, FMO3, C2CD2, ALDH5A1, NMT1, MIEN1, AGPS, AZGP1, SRSF5, IFIT3, MANBA, C4BPA, HSPB1, NUCB2, GHITM, COX5A, VAMP8, RAB5B, C1QBP, RBBP7, HEBP2, GCHFR, TOR1B, MTUS1, EGFR, UBXN7, DLG1, AP3B1, UBA6, GID8, TMX2, GRN, MOCS3, ABCD3, MTPAP, SLC25A16, HAO2, YKT6, PPM1K, QDPR, CSTF2, U2AF1, AIMP1, PDIA6, PRPS2, PNKD, ESAM, ZFR, CNDP2, ATXN2, SEC63, RBMS3, CDK6, GNAI2, CFB, CYRIA, IPO11, TPP1, LMNB1, SF3A1, ASPA, BAG3, PEX1, TTC36, CPT2, STAB2, BIRC6, RFC2, RFK, GIMD1, YIF1A, SRA1, SARNP, PSMD5, LSM6, PLCB1, SPNS1, TMED9, B3GALT4, BIN2, STT3A, PPP1R12B, BCCIP, COX6C, HIP1, VDAC3, ISCA1, PDIA4, EFL1, DDX17, RDH10, EIF3E, XPO7, MON2, ISOC1, HAO1, ALYREF, RAB37, NUP98, PIGK, MIPEP, ABCB6, CREG1, ABCG8, TAP2, STOM, EI24, VAMP2, BUB3, RBM15, SF3A2, PPM1B, ARCN1, THYN1, SNX7, ANXA7, NAPSA, HYPK, WBP2, RRM1, MOCOS, EMC4, EBP, LMAN2, MYL6, HK3, ELAVL1, SCLY, FARP2, TOMM20, ERMP1, BZW1, ACTN4, SQOR, NUBP1, FXR2, TBCD, NSF, TRMU, IL16, RELCH, NAGK, SIAE, TIMM23, MYH10, GRB7, ITPR1, ACTN1, SLIRP, ACACB, SUSD2, MTA2, MYH7B, IRGQ, LACTB, PTGR2, IBTK, MYORG, FKBP3, PPP4C, FHL1, RAP1GDS1, ACOT4, PRODH2, EEF1A1, VPS51, PJA1, GATM, MYH14, GSTT2, ATG9A, MMS19, LSM3, ARPC5, MMAA, CPNE3, MSMO1, DBR1, CUL3, BAG1, TSSC4, RPAP3, STX8, HMGB3, COG4, RAC2, RAB24, OAT, GSTP1, ILF2, P2RX4, CDC42, DPP4, CELF1, MAPK1, NRN1, GOPC, HARS1, INMT, SET, FLOT1, MFN1, NAGS, GLOD4, COA7, PTK2, KIF1B, SF3B4, EIF3H, SRSF1, GMPR2, SLMAP, STAT3, APEX1, DRG2, EEF2, DHRSX, ACOT1, GET4, KRT8, PPP6R1, KALRN, OASL, APOC4, PTGFRN, GALK1, DSG2, RBM12, PARK7, ABCB4, ARMC1, COPB2, BLVRB, PARP4, LUM, ACOX2, RAB3D, ZNFX1, DHX15, PHPT1, CNN2, CRYL1, LRP1, CREB1, ARL6IP5, EXOC7, HMGN5, COPB1, CERS2, PIN1, CADM1, MGLL, CASP8, SCRIB, DCPH1, ATP9A, TCEA1, MON1A, MGAT1, ABHD2, GSK3A, CSDE1, EHD2, CLMN, ATXN10, ACSM3, HGS, TRAP1, PARD3, LRBA, RAB18, GALE, ABCF2, NFIB, LONP2, ILK, LDLR, PARVA, ALG14, TIMM22, RAB17, COPS7A, WDR91, GCAT, GSTZ1, CALU, SRRT, SERPINA10, CTBP1, COPE, ALG5, ECPAS, GOSR2, SMARCB1, URAD, BTF3, RAD21, ARF6, CTH, STX4, LIMA1, HABP4, AP1M1, ABCB7, RASIP1, STRAP, PDCD6, MTPN, FRG1, ITPR2, EIF3M, GET3, BHMT2, FHIT, IFIH1, PTPRC, MBNL1, KMO, PLEC, XDH, SLC25A32, TNS2, DHDH, SAMM50, HSPA9, ACSL1, NPTN, PGAP1, TLCD4, UBE3C, PPM1G, SRP68, IST1, LIFR, NOP56, COA3, DHFR, ABCE1, ZMPSTE24, NOMO1, NMT2, UBA5, PGK1, BDH1, TRADD, ECSIT, EIF1, PPID, FOLR2, H1-0, SLX9, U2AF2, FLNC, TTC4, SFPQ, MCL1, UBE2O, SAFB2, SF3B6, PEPD, IPO4, AGK, BET1, ELMO3, PLOD3, FRRS1, COPZ1, PREP, ACOX1, RPN1, VPS18, PGM5, AGFG1, COA6, EIF3B, SELENOO, CSRP3, DDOST, MYO9B, SUMO2, SRPRB, KNG1, HDAC6, MPC1, ARPC3, BAK1, PIR, ARRB1, PGP, MAIP1, PGK2, DDX42, ADH5, MECR, CWF19L1, EFNB1, ABCB9, CYB5B, CIDEB, PPCS, IVD, GGT5, EEF1B2, PNKP, PEX5, MAP2, SPAG9, USE1, LSM7, FTCD, DCTN4, LBR, MOCS1, NEURL1, PAFAH1B1, TKFC, CHMP6, ENPP3, PSME3IP1, EMD, WIPI2, PDCD5, VPS35, RAB5A, HGSNAT, ACSM1, CRADD, SAR1B, ABCC3, AIFM1, HEXA, PRDX5, SNRPD3, EMC3, PEA15, HOGA1, DYSF, NDST1, NDUFAF1, CPSF1, TJP2, GANC, ARMC8, BPNT1, SPART, RGN, ACSL3, SND1, PRDX1, CSAD, FABP4, TIGAR, STS, PRDX6, MRC1, TIMM8B, FERMT3, AIP, AP2A1, TRABD, G6PC1, PDE3B, NCLN, ACMSD, MTOR, AP3S1, FHOD1, MT-CO2, NUP37, PURA, WDTC1, DPP3, COASY, HGD, RAB1B, MTX1, ALDOB, ABCG5, SAE1, ZNRF2, LYRM4, UFD1, LDHA, STRN4, MTAP, LSR, CNP, HFE, THOC2, ETFA, SRP14, GLYAT, ABHD3, RBM14, EIF3D, IPO9, RPTOR, FADD, RBM25, TOP2B, CMC2, EPB41, AP1G1, CARM1, HCK, BOLA2, SHFL, RCC2, RDH14, RIDA, HYOU1, RUFY3, LIMS2, NEDD8, TPPP, USP9X, TRAPPC14, RHOB, CCDC51, ATAD1, PXK, LAMP2, ELP3, TAPT1, CKAP5, NADK, SDHA, SCFD2, MET, AFMID, SLC33A1, MPEG1, ATP5PO, DAPK1, ABCF3, SPTBN1, RHOG, EMC1, TAB1, NUDT21, TXNRD2, FIS1, PLIN1, AACS, CCDC9, PRKRA, SLC25A6, SIN3A, UBE2I, CIAO2B, PEX12, SZRD1, SFXN2, PSIP1, GCN1, IGBP1, COPS8, IGFBP2, AMFR, GLRX3, RAB13, DIDO1, PDZD8, TDRD3, ATE1, COG6, CSK, TYRP1, GSTM2, GSK3B, QKI, VCL, TBCEL, UBXN4, H2AX, RRAS2, CPT1A, WASF2, ITIH1, ACSF2, BPHL, ECI2, CYRIB, NCOA5, PON2, RMDN3, TFB1M, CDO1, ELOB, LARP1, SPAG1, RXRA, AP2A2, SHC2, GANAB, CD300LG, MCUR1, ALG2, NME3, HYDIN, FKBP4, RAB43, SHPK, TIMM13, MTREX, SRRM2, DAB2, MAP1S, FAHD1, OXSR1, TSLIG1, CSE1L, SEPHS2, VMP1, CPNE5, SCN2A, MTCH1, VTI1B, ZC3HC1, CDC37, MTHFS, SRP19, ELP1, NUBPL, RRAGA, RNPS1, PNPT1, GSTM5, NOP16, UBFD1, SNX33, PSMD3, CLPX, SKIC8, CDK5, LTN1, NPL, NEMF, TOP1, ACOT2, HADHA, ARL3, SLC10A1, PALLD, PSMD8, ERO1B, KDSR, TNPO3, PMPCB, GYS2, PTBP1, CSRP2, LETM1, UBXN1, KIF1C, EXOC1, ERG28, EXOC2, EVA1A, HBS1L, ACOT8, CMTR1, MESD, STRN, AGO1, ZNG1A, AAK1, POLR2L, ANXA1, IGFBP4, ABHD6, BNIP1, TECR, CDV3, PALMD, TPR, BMP2K, SEC13, ICAM1, TRIP10, JAGN1, UQCR10, DDI2, PCBP2, MSRB2, SMAD2, CISD3, ABCA6, ATXN3, HM13, ANXA11, PPME1, CANT1, BZW2, LIN7C, TRMT61A, PFDN2, SRXN1, PDIA3, TMED1, DRG1, HPD, PABPN1, IDE, UBTF, PDS5B, STT3B, NEK9, GBA2, ARSB, CENPV, FNTB, LDHD, NUP50, ABCC9, VPS4B, PSPC1, MASP1, SYNJ1, PNPO, ECH1, OXSM, GNE, CNOT1, MATR3, TWF1, PYGL, TBCC, AMPD2, OPLAH, DHRS4, FARP1, DMAC2L, SPHK2, ACSF3, SNX27, CAB39, UBE2Z, CD9, ETFB, APOA4, CCDC6, PPT2, BTAF1, SCYL3, UQCRC2, PPP1CB, KANK3, PMM2, WDR13, ANXA2, PRPS1, SUMF1, PEX19, AP3D1, GATB, MCCC2, EIF3C, RAB7A, RALB, UFL1, VAV2, NOP10, ERVMER34-1, PLD3, PGM1, SMYD5, SELENOT, APMAP, TTYH2, SDF2, HUWE1, AHCY, NOP58, PDPK1, ARL1, LGMN, PALD1, PLBD2, BAG6, PCCA, AAAS, TOM1, MOV10, RBX1, ACAA1, NAA35, ADK, CPEB4, UGDH, BAAT, SCFD1, ATG3, SRSF2, SMNDC1, ACSL6, STAG2, ASAH2, RPP30, LOXL4, TMCO1, ATRX, HNMT, MBL2, NUFIP2, PAK3, PPP4R1, STMN1, DECR1, RPIA, PYM1, TPM4, OPTN, TMX4, INPPL1, PBDC1, VPS45, WASL, GSX1, RALA, PXMP4, BST2, ERCC2, SMC1A, MIX23, MSRA, AGXT2, TCEA3, SCP2, SRPRA, TLCD2, APOC1, RHOA, NT5C, NUP88, ERAP1, CNOT9, GPRIN3, TAF6, DPP9, PARP1, NAA16, NGEF, PTPRK, CLIC1, SNTB2, IKBKB, NUP35, GLDC, VPS29, SULT1C2, ENPP4, NUDT7, OSTF1, RBM8A, EXOC3, VPS28, EPDR1, VDAC1, AGFG2, CSNK2B, MYLK, CASP3, FADS6, PPOX, DDX3X, BNIP3, CDC42BPA, DHX29, AS3MT, NCALD, LCAT, VPS39, IPO5, RILP, PCBP1, SKP1, COG2, HNRNPL, ELP4, YIPF3, VASP, NUP62, PLRG1, PTPRS, STK38, ATG5, NAMPT, LIPC, RAB5C, CUL1, GYS1, ECI1, ABI1, DCN, CLPB, HEXB, UQCC1, WBP11, ARF5, LPIN2, NUTF2, USO1, CAND1, CYGB, MCCC1, GMPPB, GPAA1, AKT1, HDGF, MCAM, DCTN6, P4HA1, ADPRS, CDK18, ZZEF1, ADHFE1, EEF1D, TIMM10, FMR1, TGM2, RALY, UPP2, CYP21A2, RAP1B, FTO, SNX6, RCC1, FXR1, PIMREG, CLYBL, SLC44A1, NPR2, POLR2B, PPP1R3A, ST3GAL5, CNOT7, FBXO21, HMGB1, HSPB8, AIMP2, EMC10, WNK1, DHX9, SURF4, ARF4, SNTB1, CEPT1, GALK2, XRCC5, ARL8B, AQP9, CPSF2, PTPRF, SCPEP1, ESRP2, SYK, CCAR1, EDEM3, EIF3K, FMO5, HAGH, PSMG2, DTD1, SAR1A, GPAM, RAI14, ARL8A, MAGIX, APOA5, EIF2A, RAB6A, PCCB, RHOT2, AMT, UBE4A, FBXO22, SLC25A15, TXLNG, MIER1, OSGEP, RRAS, DPYD, ERP44, TOMM34, ATP4A, STAB1, PDCD2, NUCB1, FSCN1, UVRAG, HMOX1, RAB1A, HOOK1, TYW1, RTCB, ATP6V0A1, SC5D, RAP2B, IVNS1ABP, FNTA, NMI, LRAT, ITSN2, ACSL5, NISCH, SMPDL3A, HPRT1, ASAH1, PGAM1, YIPF4, UBE2B, PON3, FLOT2, NDRG1, RBKS, PSMD7, PLBD1, SMAP2, NCEH1, PEF1, HNRNPF, EPN1, UBL4A, GFPT1, VAMP3, HCFC1, ELOA, AP2M1, BOLA1, DTD2, UFC1, TGM1, PARL, GGCT, SCRN2, LIAS, CPN2, RIN3, CHMP5, CRIP1, STX7, MPC2, CUL4A, CCNK, F11R, TP53RK, PHKG2, ASCC2, EPPK1, CIRBP, FGL1, CAND2, NFS1, STIP1, CAPZB, PTCD2, HYKK, GALNS, SAT2, MRS2, EMC8, ALDH2, NUP54, DUS3L, MBOAT7, DDX6, NAA30, TUFM, NUDT5, SYMPK, TOMM22, PUF60, XYLB, ACOT7, SCAP, CUL4B, KYNU, TEX2, NEK7, EIF3F, PTGIS, CLPP, COQ3, APOM, TICRR, EVPL, COX20, ADRM1, A1CF, SERPINF2, FDX1, TSR1, DNAJC19, FLNB, STAT6, RTN3, MYPN, SFXN3, LDHB, LZIC, TPK1, MGAT2, FKBP2, API5, KTI12, MCTS1, PPP2R1A, APOA1, INF2, SYPL1, HRG, DENR, PTCD3, MEMO1, TXNL1, AP1B1, BEX3, CHAC2, COMT, SOAT2, UQCRH, MRPL58, DDAH2, NUMA1, CDC42EP1, ACTB, C6orf58, TNPO2, GNA13, CYB5A, DHRS1, ARAF, PGM3, AKAP1, TOE1, SDSL, WDR77, GSTA4, UAP1, HCCS, SLC30A9, KTN1, NIT2, MYO1D, SUMO3, UQCRC1, BRCC3, RHEB, RAB3A, HACL2, NIT1, ZW10, ACY1, PEX7, NTPCR, PDIA5, VPS53, SPRY4, RMC1, DIS3, DPYS, JAK1, CD82, TXNRD1, GAS2, ATP5PF, MIA2, DERL1, RAB30, ATP6V1F, FAAH, LPP, SMC3, SSBP1, SAFB, ACADM, FCSK, ZFPL1, TCF25, RAB4A, PUM1, GNL1, ANXA6, DYM, RWDD1, MT-CO1, MAP7, FN1, CDIPT, CBR3, MTX2, ATG4B, CLIC4, MMAB, CBX3, GBP4, SEC62, LAMP1, AHSA1, CZIB, TBCB, APOB, CDK9, BCAP31, PRG4, SULT1B1, UBR4, FKBP5, NDRG3, ACADS, MGST1, SUOX, SLC17A2, SRSF6, RACK1, G3BP2, INTS5, EIPR1, CUL5, RRBP1, PDK1, AKAP8, RBM4, GSTO1, PABPC1, UBE2H, STUB1, CAP1, PALM2AKAP2, FADS1, TMEM9, MCU, LHPP, SMAP1, COPZ2, ATP5PD, CHID1, BAG5, THOP1, PDXK, NONO, CCZ1, PLIN2, SERPINF1, ROCK2, ACBD3, DECR2, TRIM2, BCAP29, PIGT, SREK1, GSTM1, PIGR, GSTM4, PPP4R2, TFR2, LASP1, SPCS3, TSN, SPTA1, NEO1, RGS11, TRNT1, C1RL, ZHX3, RBM10, SNW1, GLRX5, U2SURP, ETNK2, SUPV3L1, AP1M2, ABCA1, BIN1, RAP1A, STAM, COX5B, NUP58, PALS2, PEX13, EXOG, HEY2, RBM47, NQO1, PFDN1, PSMF1, TIMM21, GUF1, RPL14, HDAC1, PDE12, SLC30A7, ROCK1, DAG1, MACF1, SLC25A10, DGKB, TPD52, RIPK1, SAP18, HINT3, MANF, NCKAP1, HACD3, NRBP2, DHX36, CPEB2, MICU1, DEK, GBP2, SURF1, OXA1L, DLD, SRSF4, ABCD2, ITIH2, MLST8, SNF8, CPT1C, CHTOP, CHMP7, ECM1, PTS, NUDT9, PURB, UBXN6, GMDS, ASAP1, MCEE, STK24, NFU1, SMU1, ATP5F1E, TSFM, PRMT1, MECP2, GCDH, DDAH1, BOLA3, FETUB, NASP, ATP5MG, ARIH2, UQCRB, RAB32, HTRA2, ACACA, ADCK1, BAD, MAVS, PSMD9, HACD2, VPS25, COPS4, PTPRA, GPHN, PPIA, ARPC2, BLMH, SACM1L, NELFE, SART3, ODR4, HSD17B10, OGFR, TBCA, TIMM50, NUDT8, DTX3L, SH2B1, DNM2, CSTF3, TRIOBP, CDC42BPB, PEX14, MYCBP, NFIA, TRA2B, GLYR1, ARPIN, BCAM, ABCA3, PROC, MYH9, HMGCL, FBXO4, OTUD4, VAC14, GALM, RBM42, PMVK, FAS, THRB, BROX, UBA3, TPM1, TMED2, RAB12, ILF3, KHK, TTC1, SULT1A1, ASPH, ILKAP, DBNL, VPS50, ANXA5, SNRPD2, HMGB2, PIGS, DHRS3, VBP1, STX18, PGAM5, PLCB3, MTMR6, ITPR3, UQCRQ, KCMF1, ITPA, CNBP, VDAC2, ANXA13, HEBP1, RRAGC, HMOX2, VPS4A, RBPMS, FUBP1, OXR1, PUSL1, GNAS, ELP2, LSG1, GPX3, UBL5, SUN2, PSMD6, SSU72, SPAST, ANK1, FMO2, AP3M1, DHRS9, RUFY1, DR1, HDDC3, PPM1A, PDCD4, DAD1, PELO, DOHH, MASP2, PTER, PML, WDR26, NME2, GGCX, AKT2, CRP, NUDT6, SCYL1, MAGT1, CCN6, MIGA2, PTGR1, NAA25, PPT1, SHC1, ACYP1, NRBP1, ACOD1, OTUB1, EHD1, ASCC1, TAPBP, APOH, TOR2A, RIGI, SNX4, XPO1, VWA8, ARHGAP45, TOP3B, HACL1, RBM17, RWDD4, WDR1, PREB, MOGS, GNA11, CISD1, LSM12, IDI1, CHMP3, OPA1, MYL9, AIF1, TPP2, AP2S1, FABP7, FABP1, CBS, PCNP, HNRNPM, PEX26, CORO7, RSU1, CNN3, TDRKH, RHOT1, ETHE1, BRAP, THEM4, REEP5, GMFB, LMNB2, IRF3, PAM16, COQ6, COQ8A, ADPGK, MARK3, RAB35, RCC1L, MVP, WASHC1, MYDGF, DHCR7, PTBP2, LUC7L, LIMS1, PSME4, CHKB, GCH1, G3BP1, DSC2, ACADL, EMC2, KLC4, TUT7, SGK2, BUD31, HIBCH, MSI2, STAU1, CBR1, VPS52, AP1S1, LSM4, NCKAP1L, MUL1, PANK2, FKBP8, DCTN2, FBXO3, ZNRD2, SCO2, PHB1, SNX3, CARF, ACAP2, ACLY, HDHD5, PPIP5K2, ARSA, DCAKD, NSDHL, NSUN2, MT-ATP6, DGAT1, WDR48, RAP2C, GHDC, APOO, LYN, FABP2, AMACR, AASS, FN3K, OGA, RHOQ, EPS15, PON1, SCO1, ISYNA1, CWC15, EEFSEC, TNPO1, IL3RA, PDK2, TMF1, STX12, SYNM, VPS11, KPNB1, PLIN5, REEP6, OTC, RAB21, DDX5, PTPRD, ASGR2, PKN2, TFAM, ELOC, TPT1, CISD2, ANXA4, PPP1CA, ANK3, RAB8A, CD47, SECISBP2, PPP5C, PRDX4, EHBP1, NME1, ERBIN, COTL1, FMO4, MTM1, CERT1, TLN2, PAOX, TKT, GSTT1, COQ9, PGS1, GSDMD, FUS, RCN2, SLC31A2, AUP1, BSDC1, PAQR9, MYO1B, NHP2, NPM1, MYO6, STAT2, HSDL1, CNPY2, HK1, NAA10, NUMB, BLOC1S1, IAH1, SYAP1, LSP1, ABTB2, CDC42EP4, COQ7, HDHD3, APEH, GMFG, GNS, FDX2, UBE4B, RAC1, TMCC1, EIF3A, OGT, RTCA, RAB14, HAX1, NUBP2, WDR5, PPIF, TSR2, COPA, NUP93, RAE1, UBAC2, ALS2, PKN1, ARF3, ACAD8, SECISBP2L, EDC4, NUDT16L1, SHOC2, SLC31A1, SUMF2, TMLHE, EWSR1, COQ5, ESYT2, ADD1, MYG1, GRIK5, APOE, STRN3, STX16, RAP2A, BAG4, PQBP1, CASP6, ABHD5, NFIC, PRRC1, KIF2A, PRDX2, PTGR3, BCAS3, EPN3, NSUN6, HTR5A, APOA2, PYGB, TDRP, KHSRP, TXNRD3, OSTC, PEX6, SDHB, GNMT, RDH13, SNX12, SCYL2, VTA1, RAB15, EHD3, OARD1, PRELP, LSM8, NEDD4, NAT10, TJP3, NXF1, MLEC, ISCU, BAX, ACAT1, TPM3, CAMP, PLOD1, MSRB1, RHOD, RBM39, LIN7A, MAP4, SNX1, LMF1, COG1, DOCK1, PTMA, TXLNA, PRPF3, LDLRAP1, GPX4, CBX1, CLINT1, TIMM9, TPRKB, CLU, RNF25, ZPR1, OS9, LMNA, SRP54, NNMT, CMC1, GAR1, LDAH, ENPP1, TIPRL, ITSN1, HDAC2, EEPD1, ACOX3, GOSR1, TLN1, GCKR, RER1, AHSG, RAB9A, HYAL1, HINT1, NPC1, EDF1, SBDS, SGPP1, TSC1, COX7C, DCTN5, ACSM5, RAB10, GAK, STAT1, KIN, BASP1, HBE1, FGGY, GLMP, HNRNPD, CMBL, CDC73, CDS2, FLII, ADA, VAT1, UCHL5, ACOT9, GCSH, PYGM, SNTA1, PEBP1, RTRAF, ATP5ME, MTDH, DCPS, FAM3C, ALDOA, NPLOC4, SPCS2, NPC2, CTIF, NQO2, RPE, ALDOC, MTSS1, HADHB, MYO5B, TSNAX, EHD4, UBE2M, CHKA, TTPA, SNX18, HTT, GAA, CPNE9, KIF5B, NDC1, DDX21, KLKB1, MYD88, UFM1, EEF1G, DCXR, STIM1, TMA7, RBBP9, ACY3, PXMP2, ERH, UCHL3, SF3B1, SLC30A10, SLK, HOOK3, MAGI1, DLG3, CLIP1, MTCH2, DCAF8, ARPC4, RAB4B, DHRS7, COPS5, CHP1, FADS2, SRSF3, PIN4, CPNE2, CRK, TAOK3, UPF1, CCT6A, RUSF1, DDX1, COG7, UPF2, CNPY4, HINT2, UBA1, PGPEP1, TIMM44, ZYX, JMJD8, THTPA, ORM1, GGACT, TRAM1, GNPNAT1, ZBP1, DNM1L, VSX2, ANXA3, DCUN1D1, PPTC7, APOBEC3H, CHDH, CFDP1, SYNC, PID1, ISCA2, SCRN3, SUPT5H, HNRNPU, GSTA3, HAMP, ATP9B, COX7B, TMEM120A, DTNB, NUDT3, ADPRH, ASCC3, GSPT2, PLD4, PPIB, TARBP2, GFM1, STK11, TPM2, ERC2, TFRC, ISG15, CPNE1, PPIH, PTGES2, P4HB, WAPL, MFN2, AMBP, HSDL2, MEAK7, IWS1, EIF2D, CSTF1, COPG2, CIAO2A, CRKL, STX17, STK4, CPSF3, MGST3, DDB1, GGH, CCAR2, SLC44A2, LARP7, CNPY3, PISD, RP2, ALCAM, NLRX1, HNRNPC, CLCC1, SNX2, MPV17, FAF1, SRR, STAG1, MPRIP, EIF3I, ST6GAL1, EXOC8, WDR44, BCAS2, TOMM40, HELZ2, WDR81, VNN1, CYBC1, UBE3A, TMED5, FOCAD, COQ8B, ACSL4, ECE1, VAPB, FYCO1, CKAP4, MFF, RAB8B, PANK4, MED24, EFR3A, ABCD4, UBE2N, SARDH, PLPP3, EIF3G, CASP9, CCDC88C, NUCKS1, OSBP, GSTK1, MICOS13, ANO6, ACBD5, MOB1B, GNAI3, SBF1, THOC6, IFIT1, PSMD1, MIB1, CD36, IMPA1, CPSF6, HDHD2, RPN2, PPP1R12A, YIPF5, MOB4, MAT2B, EEA1, NGLY1, RAB2A, LSM2, IPO7, PARP9, NUB1, EPN2, POLDIP3, HIP1R, MYO1E, TBCE, PZP, UFSP2, TBL2, EXOC5, CD2AP, COQ4, SETD3, NUDT4, LPIN1, EXD2, HCLS1, SORBS3, SRSF7, EIF3L, ADCK5, GRHPR, HERC4, GPD2, GAMT, ACAD9, NINJ1, ITCH, FXN, MPI, XPOT, BTD, FABP5, CIAO3, CIAO1, MYO1C, GCC2, CAPG, DERA, TPD52L2, XRN2, ITM2B, CLCN7, GRB14, CR1L, CNOT3, PPM1F, KYAT3, GSTM3, PPM1L, CBR4, SRSF9, TIAL1, FAF2, FBXO6, CALM1, PLCG1, ASAP2, RTN4, NOP2, PA2G4, ATG7, OLA1, NRDC, PAK2, LSS, UBE2K, PPIL1, CHD4, CSRP1, SNX9, THOC5, KLC1, CDC5L, NAA15, TDRD7, STX6, MYADM, IGF2R, IDH3A, BDH2, RAN
Column: 41467_2026_73840_MOESM5_ESM.xlsx-Liver_WT_ZT8_vs_ZT20_LogFC_and-Gene_Name; 41467_2026_73840_MOESM5_ESM.xlsx-Liver_WT_ZT8_vs_ZT20_Intensitie-Gene_Name; 41467_2026_73840_MOESM5_ESM.xlsx-Liver_LSBKO_ZT8_vs_ZT20_LogFC_a-Gene_Name; 41467_2026_73840_MOESM5_ESM.xlsx-Liver_LSBKO_ZT8_vs_ZT20_Intens-Gene_Name

Paper: PMC13392424
